Paper: PMC8185102
Source: Rummagene, which extracts columns of genes from supplementary tables. Genes are given as human symbols even where the study used another organism, and not in the table's order.

Column: 41418_2020_719_MOESM2_ESM.docx-1-Gene_name
Caption: Laboratories and expressed as the ratio to 18S. The primer sequences are listed in **Supplementary Methods**  Supplementary methods
Genes (6): MFGE8, ICAM3, CALR, C1QB, HSP90AA1, GAS6
